Paper: PMC4126831
Source: Rummagene, which extracts columns of genes from supplementary tables. Genes are given as human symbols even where the study used another organism, and not in the table's order.

Column: jaos-22-04-0336.nxml--Unnamed_0; jaos-22-04-0336.nxml--lesion_status
Caption: The subsequent hierarchical analysis (**Table 3**)  Hierarchical analysis ordering the samples regarding the activity level, from inactivity to activity ends based on the RANKL/OPG profileRANKL/OPGTNFαRANKLIL21IL-17IFNIL-33IL-23IL-22IL4IL-9IL-10FOXp3OPG
Genes (9): IFNA1, IL10, IL17A, IL21, IL22, IL4, IL9, TNFRSF11B, TNFSF11
